Paper: PMC6482518
Source: Rummagene, which extracts columns of genes from supplementary tables. Genes are given as human symbols even where the study used another organism, and not in the table's order.

Column: 40168_2019_679_MOESM4_ESM.xlsx-upregulated_filtered_1_5-Gene_ID
Caption: mediating oral mucosal injury, we conducted a gene expression analysis in a subset of 1**4**  Table S8. SAM analysis of differential gene expression between baseline and V3 in 14 subjects, showing 158 upregulated and 2 downregulated genes at V3 (> 1.5-fold). (XLSX 24 kb)
Genes (126): CXCL2, DEFB103A, XPOT, EIF2AK4, TMEM91, DNAH6, STARD13, TTYH3, NSUN2, HNRNPH1, SLC39A2, SUPV3L1, ETNPPL, RGS2, CLK1, NT5C3A, TRIM39, AGO2, DHX40, LAMB3, MACC1, GCNA, ZNF841, ANKRD6, MRPL21, DSTYK, CPEB2, TNF, ZNF554, TCEAL8, GRAMD2B, UHRF1, KRTAP9-3, GNL3, GNPDA1, UBXN11, CLCA2, NPR2, SMG1, CDC6, STK4, E2F4, NOCT, AHR, S100A3, FAHD1, SHANK3, KIF27, ZC3H4, LGTN, KLK5, CDSN, ODC1, SIRT1, BCAR3, IGF2BP2, PMAIP1, SLC39A6, ATOSA, WEE1, WFDC12, FBXL2, PLGLB1, RNF103, TMPRSS11F, EFNB2, FBXO11, PCID2, PVR, MIEF2, KCNC2, LENG9, FCGBP, GEMIN8, CCPG1, EDN1, TMEM231, TRMT2B, ATP2C1, PIK3C2A, CYP26B1, INTS6, ARHGEF4, TMEM14C, ALOXE3, KLK7, DDX42, CCL20, LRRC14, ZC3H12C, FAM124B, FAM162A, ZNF263, SNRNP40, SPRYD4, PPP2R3A, AGPAT4, MBNL1, RPUSD4, ASNS, DNAJA3, POLR3B, ADAMTS1, AMPD3, SERPINB7, BMP2, ZNF808, LARGE1, SOCS1, DUSP10, CREB3L2, CCDC34, PPP1R10, IL17C, DARS2, DUOXA1, TSPAN10, HSPBAP1, WFDC5, RIPK1, NABP2, SORD, FAM89A, MYOM1, OSBPL3, P2RY1
